Gene lists read by software from the paper's tables and supplementary files (Rummagene). Names were converted to human gene symbols, whatever the organism studied; row order is not kept.

Genes (7): INPP4B NUP107 EZR SKAP1 LAIR2 DUSP5 GZMM
Column: Table_1.xlsx-Table_S2-Unnamed_15
Caption: were obtained for innate and adaptive immune scores. These gene sets are shown in **Supplementary Tables S1–S3**  Click here for additional data file

Genes (6): EGFL6 PHF10 KLF9 TRA KLF12 LIMA1
Column: Table_1.xlsx-Table_S2-Unnamed_16
Caption: were obtained for innate and adaptive immune scores. These gene sets are shown in **Supplementary Tables S1–S3**  Click here for additional data file

Genes (5): LEPROTL1 GGT1 PPP2R5C NCOR2 MB
Column: Table_1.xlsx-Table_S2-Unnamed_17
Caption: were obtained for innate and adaptive immune scores. These gene sets are shown in **Supplementary Tables S1–S3**  Click here for additional data file

Genes (6): LIME1 HBEGF MICAL2 TRAT1 RPA1 MAP3K1
Column: Table_1.xlsx-Table_S2-Unnamed_18
Caption: were obtained for innate and adaptive immune scores. These gene sets are shown in **Supplementary Tables S1–S3**  Click here for additional data file

Genes (5): NEIL3 SEC24C KMT2A KAT6A IFNG
Column: Table_1.xlsx-Table_S2-Unnamed_19
Caption: were obtained for innate and adaptive immune scores. These gene sets are shown in **Supplementary Tables S1–S3**  Click here for additional data file

Genes (5): PPP1R2 NEFL SRSF10 IL22 PMCH
Column: Table_1.xlsx-Table_S2-Unnamed_21
Caption: were obtained for innate and adaptive immune scores. These gene sets are shown in **Supplementary Tables S1–S3**  Click here for additional data file

Genes (5): TRA LRP8 PTGIS PRF1 NFATC3
Column: Table_1.xlsx-Table_S2-Unnamed_22
Caption: were obtained for innate and adaptive immune scores. These gene sets are shown in **Supplementary Tables S1–S3**  Click here for additional data file

Genes (5): PCM1 PRR5 SLC39A14 LRRN3 UBE2L3
Column: Table_1.xlsx-Table_S2-Unnamed_23
Caption: were obtained for innate and adaptive immune scores. These gene sets are shown in **Supplementary Tables S1–S3**  Click here for additional data file

Genes (5): LTA SMAD2 PCNX1 YME1L1 RBM3
Column: Table_1.xlsx-Table_S2-Unnamed_24
Caption: were obtained for innate and adaptive immune scores. These gene sets are shown in **Supplementary Tables S1–S3**  Click here for additional data file

Genes (18): ADAMTS3 ACADM ADAM28 ABCD1 AKT3 BTN2A2 IL17A ACP5 GIPR ADRM1 ABAT ASGR2 AIF1 ASB2 AIM2 CYP27A1 CBX6 CREB5
Column: Table_1.xlsx-Table_S3-Unnamed_2
Caption: were obtained for innate and adaptive immune scores. These gene sets are shown in **Supplementary Tables S1–S3**  Click here for additional data file

Genes (17): CD101 CFP AHCYL1 DDX55 AQP9 SMCO4 AHSA1 IL17RA CCL1 DAB2 BIRC3 CSRP2 CD180 CDA CPA3 AXL C1QC
Column: Table_1.xlsx-Table_S3-Unnamed_3
Caption: were obtained for innate and adaptive immune scores. These gene sets are shown in **Supplementary Tables S1–S3**  Click here for additional data file

Genes (18): CCL14 BST2 BTN3A2 IRAG2 DAPK1 C2CD4A CAPG C5orf15 ALDH1A2 DYRK2 BRIP1 DDX17 ASGR1 CHST15 CD109 CMA1 C1GALT1C1 CD79B
Column: Table_1.xlsx-Table_S3-Unnamed_4
Caption: were obtained for innate and adaptive immune scores. These gene sets are shown in **Supplementary Tables S1–S3**  Click here for additional data file

Genes (18): DLC1 CCL20 S100A12 FOSB CTSG CCL23 HIGD1A CCL3L3 C1orf54 RPL37A C2CD4B CNPY3 CDHR1 CCT6B CD1D ALDH3A2 CDH2 BLK
Column: Table_1.xlsx-Table_S3-Unnamed_5
Caption: were obtained for innate and adaptive immune scores. These gene sets are shown in **Supplementary Tables S1–S3**  Click here for additional data file

Genes (18): NOTCH3 CD37 ALDH9A1 ARHGAP15 UPK3A CCL4 CD207 CRTAM DCAF12 RRP12 CCL26 CARD8 APOBEC3A IDH3A CD19 CNPY4 CA2 DNAJC12
Column: Table_1.xlsx-Table_S3-Unnamed_6
Caption: were obtained for innate and adaptive immune scores. These gene sets are shown in **Supplementary Tables S1–S3**  Click here for additional data file

Genes (18): DRC2 DYNLL1 CD3D IL3RA GPR183 CPM MS4A1 ALOX15 CASP5 CCL5 CD300LB DUSP6 ACTG1 AKR7A3 CSF2RA CD302 CREB1 CCL18
Column: Table_1.xlsx-Table_S3-Unnamed_7
Caption: were obtained for innate and adaptive immune scores. These gene sets are shown in **Supplementary Tables S1–S3**  Click here for additional data file

Genes (18): NR4A3 CCNB1 MAGED1 ANXA5 GPRC5C GPR137B CEACAM3 ATP5F1B AMT CNR1 CTSZ TNFRSF17 GNAI1 FCN1 CRTC2 CD3E MMP25 CD209
Column: Table_1.xlsx-Table_S3-Unnamed_8
Caption: were obtained for innate and adaptive immune scores. These gene sets are shown in **Supplementary Tables S1–S3**  Click here for additional data file

Genes (16): ARL1 CCR7 CXCL1 NUCB2 HAL IL17C ST3GAL6 ATP5MG GRIN1 CRTC3 FTL CNR2 CD3G CD33 LAMP3 ATP6V1B2
Column: Table_1.xlsx-Table_S3-Unnamed_9
Caption: were obtained for innate and adaptive immune scores. These gene sets are shown in **Supplementary Tables S1–S3**  Click here for additional data file

Genes (18): CD69 CSF2 CYTH1 INKA2 OFD1 DEPDC5 EIF1 GNG7 CFL1 CD36 HSPA6 ATP6V1A HDGFL2 DUSP2 HLA-E NRP2 ATIC IL17F
Column: Table_1.xlsx-Table_S3-Unnamed_10
Caption: were obtained for innate and adaptive immune scores. These gene sets are shown in **Supplementary Tables S1–S3**  Click here for additional data file

Genes (18): PDE6C KLRC1 CD8A DAXX PORCN MICAL3 ESCO2 DAZAP2 OGT OSBPL1A EIF4A1 KRT86 BCL2L1 ITGA9 FFAR2 CDK5 ATP5F1A IL17RC
Column: Table_1.xlsx-Table_S3-Unnamed_11
Caption: were obtained for innate and adaptive immune scores. These gene sets are shown in **Supplementary Tables S1–S3**  Click here for additional data file

Genes (18): CTBS C1QB MAK IL17RE PDIA4 PDE4B DGKH MLST8 CETN3 CAPZA1 PKD2L2 ETS1 FPR1 FUT4 RNASE3 SPIB IL10RB PSMC4
Column: Table_1.xlsx-Table_S3-Unnamed_12
Caption: were obtained for innate and adaptive immune scores. These gene sets are shown in **Supplementary Tables S1–S3**  Click here for additional data file

Genes (17): ELMOD3 GPR65 CSE1L FPR2 ICAM2 UPP1 IL23A LILRA5 S100A4 KLRF1 PHLDA1 CXCR1 DLL4 SNURF SERTAD2 HLA-DOB EXO1
Column: Table_1.xlsx-Table_S3-Unnamed_13
Caption: were obtained for innate and adaptive immune scores. These gene sets are shown in **Supplementary Tables S1–S3**  Click here for additional data file

Genes (17): EXOC6 LGALS1 ENTPD5 SPCS3 PLA2G4A IL21R RDX SIRPA SIGLEC8 GEMIN6 IL32 HIVEP2 STEAP4 FRAT2 DPYD IL5RA ILDR1
Column: Table_1.xlsx-Table_S3-Unnamed_14
Caption: were obtained for innate and adaptive immune scores. These gene sets are shown in **Supplementary Tables S1–S3**  Click here for additional data file

Genes (18): LAMP2 GNLY PNOC MGAM MAPK7 RAB27B METTL21A SLC6A4 MARCKSL1 RRAGD KIR2DS1 CCNA1 TMED2 P2RY14 IARS1 GPR27 ERBB3 LONRF3
Column: Table_1.xlsx-Table_S3-Unnamed_15
Caption: were obtained for innate and adaptive immune scores. These gene sets are shown in **Supplementary Tables S1–S3**  Click here for additional data file

Genes (18): ENG ITK C5AR2 RBMS3 DACH1 CEACAM8 LILRB5 TOGARAM2 SH2D6 KIR2DS2 BTNL8 PTGS2 MBP TACSTD2 GPT2 KLHL7 F11R FCRL2
Column: Table_1.xlsx-Table_S3-Unnamed_16
Caption: were obtained for innate and adaptive immune scores. These gene sets are shown in **Supplementary Tables S1–S3**  Click here for additional data file

Genes (17): KLRG1 KIR2DS5 CLIC2 INPP5F GZMA KIF11 NOS2 RNF125 RNASE2 EGR3 BACH2 MMP15 CXCR2 DAPK2 KRT80 TNIP2 FCAR
Column: Table_1.xlsx-Table_S3-Unnamed_17
Caption: were obtained for innate and adaptive immune scores. These gene sets are shown in **Supplementary Tables S1–S3**  Click here for additional data file

Genes (17): GZMH HSPA4 MS4A2 ABCA1 TMPRSS3 COX7A2L PILRA CR2 TNFRSF10C RAB38 PNPLA6 IGF1 SRA1 KNTC1 LAMC1 ADGRE3 CYRIA
Column: Table_1.xlsx-Table_S3-Unnamed_18
Caption: were obtained for innate and adaptive immune scores. These gene sets are shown in **Supplementary Tables S1–S3**  Click here for additional data file

Genes (14): HSPB6 NUF2 ITGA2B CREB3L4 ABCB1 PLAU TCL1A TNFRSF6B TMBIM6 BASP1 GATA3 FASLG LCORL GZMK
Column: Table_1.xlsx-Table_S3-Unnamed_19
Caption: were obtained for innate and adaptive immune scores. These gene sets are shown in **Supplementary Tables S1–S3**  Click here for additional data file

Genes (14): PRC1 BIRC5 IGSF6 CSF3R LMNB1 CSF1 PQBP1 AKNA IL2RB ISM2 ADAMTS12 GABARAP FCGR1A TREM1
Column: Table_1.xlsx-Table_S3-Unnamed_20
Caption: were obtained for innate and adaptive immune scores. These gene sets are shown in **Supplementary Tables S1–S3**  Click here for additional data file

Genes (13): HK3 TEX264 ARHGAP25 LCK CDC25C ITIH2 TREML1 FN1 ANK1 CSNK2A2 PSAT1 SLC18A2 GPX1
Column: Table_1.xlsx-Table_S3-Unnamed_21
Caption: were obtained for innate and adaptive immune scores. These gene sets are shown in **Supplementary Tables S1–S3**  Click here for additional data file

Genes (14): VNN1 MPZL1 CCL21 KRT23 ANKRD22 IKZF1 MPL CSTA RGS1 FSTL1 RHOA AMPD2 CDC7 KDM4C
Column: Table_1.xlsx-Table_S3-Unnamed_22
Caption: were obtained for innate and adaptive immune scores. These gene sets are shown in **Supplementary Tables S1–S3**  Click here for additional data file

Genes (13): CD27 B3GALT2 CLTB NKG7 RTKN2 FABP1 FES CSTB SLC25A37 FUCA1 PROK2 CENPF KIR2DS4
Column: Table_1.xlsx-Table_S3-Unnamed_23
Caption: were obtained for innate and adaptive immune scores. These gene sets are shown in **Supplementary Tables S1–S3**  Click here for additional data file

Genes (13): KIRREL3 NPL CTPS1 RALB CXCR6 CD38 SAMSN1 C1orf162 CAMTA1 GBP3 TNFSF14 FABP5 PIK3IP1
Column: Table_1.xlsx-Table_S3-Unnamed_24
Caption: were obtained for innate and adaptive immune scores. These gene sets are shown in **Supplementary Tables S1–S3**  Click here for additional data file

Genes (12): SDCBP CTSD RETNLB TREML4 CLEC17A DHFR FZD2 CCR9 GLS2 FADD PTRH2 SELL
Column: Table_1.xlsx-Table_S3-Unnamed_25
Caption: were obtained for innate and adaptive immune scores. These gene sets are shown in **Supplementary Tables S1–S3**  Click here for additional data file

Genes (12): GASK1B CD40 TRAT1 NFATC2IP TIMM13 EVI5 RNF141 GRB2 FST MFAP3L CLEC9A VNN2
Column: Table_1.xlsx-Table_S3-Unnamed_26
Caption: were obtained for innate and adaptive immune scores. These gene sets are shown in **Supplementary Tables S1–S3**  Click here for additional data file

Genes (10): ZAP70 MICB HNMT LST1 GATA2 XPO6 SEC14L1 MINPP1 GSTA4 PTGDR2
Column: Table_1.xlsx-Table_S3-Unnamed_27
Caption: were obtained for innate and adaptive immune scores. These gene sets are shown in **Supplementary Tables S1–S3**  Click here for additional data file

Genes (9): IFT80 MSRB1 KIR2DL1 SLC15A3 RPS24 CLEC4C GMPR BCL2 HELLS
Column: Table_1.xlsx-Table_S3-Unnamed_28
Caption: were obtained for innate and adaptive immune scores. These gene sets are shown in **Supplementary Tables S1–S3**  Click here for additional data file

Genes (8): IL26 TNFAIP2 KIR2DL3 CD4 EMP3 HDC RPS7 CDC5L
Column: Table_1.xlsx-Table_S3-Unnamed_29
Caption: were obtained for innate and adaptive immune scores. These gene sets are shown in **Supplementary Tables S1–S3**  Click here for additional data file

Genes (8): HEY1 UBD LAIR2 NME8 CD300LF FGF18 RPS9 KIR3DL1
Column: Table_1.xlsx-Table_S3-Unnamed_30
Caption: were obtained for innate and adaptive immune scores. These gene sets are shown in **Supplementary Tables S1–S3**  Click here for additional data file

Genes (7): ACTR3 HOXA1 ABTB1 FUT5 DBNL KIR3DL2 FRMD4A
Column: Table_1.xlsx-Table_S3-Unnamed_31
Caption: were obtained for innate and adaptive immune scores. These gene sets are shown in **Supplementary Tables S1–S3**  Click here for additional data file

Genes (7): KLHL21 CCL13 RAB1A CRYBB1 FZR1 HS2ST1 NCR1
Column: Table_1.xlsx-Table_S3-Unnamed_32
Caption: were obtained for innate and adaptive immune scores. These gene sets are shown in **Supplementary Tables S1–S3**  Click here for additional data file

Genes (5): HS3ST1 FOSL1 SLA PHRF1 HRH1
Column: Table_1.xlsx-Table_S3-Unnamed_33
Caption: were obtained for innate and adaptive immune scores. These gene sets are shown in **Supplementary Tables S1–S3**  Click here for additional data file

Genes (5): BCL11B IGFBP5 HLA-DQA2 TSLP WNT5B
Column: Table_1.xlsx-Table_S3-Unnamed_34
Caption: were obtained for innate and adaptive immune scores. These gene sets are shown in **Supplementary Tables S1–S3**  Click here for additional data file

Genes (477): SPATS2L KIF2C PDGFA PDCD1 MYL6B SLC1A4 GPR137B IKZF4 RDH10 DTL REEP2 BARX2 MCM7 CCDC150 CHAF1B CDC25C FBXO10 HECTD2 PITPNM2 DGKH CDC20 CCNB1 CCDC50 IFI27L1 SLC2A8 BIRC5 ZNF282 DIRAS2 NDFIP2 KIF24 LXN L1CAM ERI1 AFAP1L2 NACC1 RAB3GAP1 KIF14 DMC1 IQGAP3 EZH2 ADCY3 GEM DHFR HMMR STAM LRRC20 NUSAP1 CDCA5 VDR NCAPH CENPO BRCA1 NEIL3 MTHFD1 ARHGAP11A EVC ZMIZ1 MEX3B TYMS ASMT ADAT2 TSPAN17 TSC22D1 ZBED2 SLC16A11 PCTP SPRY1 PDLIM4 MT3 RGS13 GTSE1 TMPO IFITM10 MKI67 NUF2 ATAD5 BUB1B LRRC28 LIMS2 PLK4 CD200R1 RASD1 PRC1 POLA2 PAQR4 ADAMTS3 ICOS ENTPD1 ASPM RAD54L ANKRD35 AIFM2 SMC2 TNFSF10 DSN1 ATAD2 SLC29A1 BTNL8 GOLIM4 DLGAP5 CENPH LIMA1 MELK SARDH ARHGEF12 NDC80 ASB2 ZWINT SOX4 NEK2 TP73 HELLS CCNF POLQ RIBC2 LMCD1 ORC1 INPP5F MINPP1 TIAM2 ATP8B4 PDE7B FBXO2 SRGAP3 ANLN NCAPG2 RYR2 KIF4A KLHL2 ACP6 CEP152 MYO1E TNFSF4 ZC3H12C GINS2 NAALADL1 CENPW CDCA2 PTPRN2 TK1 EXO1 FANCL ZNF304 FEN1 BLM ACOT7 SH3BGRL2 CHST2 MCM4 BRCA2 ITGA7 POLR1E SMIM10 RAB38 RGS1 HIVEP1 DUSP16 TIMELESS CSGALNACT1 CEP15 STMN1 SQLE RBPJ ZNF80 CBR3 P2RY1 PRKAR1B DNA2 ORC6 FAM174B SPC25 CTTNBP2NL APOBEC3C DAPK2 TBC1D4 FOXM1 CDCA7L PTPRK PON2 SNX9 NUDT1 PKMYT1 CHN1 CENPF CDKN2C PRDM1 NTRK1 SPC24 TOP2A CNIH2 OGG1 CEP55 KIR2DL4 NCS1 RGS4 NCAPG DUSP4 DNMT3A TNFRSF9 TOX2 SUOX MYBL2 FAM3C CLSPN GLDC BRIP1 PHLDA1 CENPA FANCD2 FBXO5 CDK1 UBE2T NMB KCNN4 OGN SFXN5 ARHGAP33 KLRB1 RAD51 HMOX1 CD80 CDKN3 ETV1 LRRN3 SECTM1 ITGAE BCAT1 CDC6 ESCO2 RAD51AP1 CDYL2 DEPDC1B CHEK1 NFIL3 BTBD16 ARL3 CHAF1A NRGN MYB SGPP2 IGFLR1 RNASEH2A AURKA NAB1 ENPEP FAM111B RMI2 CXCL13 PRR11 CCNA2 MAD2L1 KIF23 CENPM CD109 KIF7 SKA3 ALDH3A2 GALNT1 CARD16 ATN1 CDT1 CCDC141 NEBL ITGA2 PLK1 SHCBP1 PLAGL1 RDH5 PARK7 TIGIT SERP2 HAVCR1 GFOD1 LIG1 PIF1 AGFG1 FANCI CTLA4 HAVCR2 TNIP3 CCDC34 CDCA3 MAP4K3 PON3 MCM3 DNMT3B APOBEC3B CD79B CHRNA5 BARD1 CENPK DIXDC1 MYO7A TPX2 CD200 VSIG10 TIAM1 FIRRM AURKB LIPC KIF20B RAB27A KIF11 CRIM1 E2F1 SCCPDH CKAP2L ESPL1 SPDL1 TTBK1 RACGAP1 SLC27A2 BATF TMED8 PRTFDC1 MAST4 COL9A2 ZBTB46 TRAIP TROAP FSD1 TUBB NRM POLD1 CCNB2 CCNE2 ASF1B WDR62 COPRS NIPAL4 FANCC MCM5 E2F2 RECQL4 EVC2 MYO5B WDHD1 KIFC1 CDC25A LAG3 PAM MCM2 RUNX2 DNPH1 KLF7 METTL8 JMJD4 YPEL2 CERS6 CHST12 CKS1B SAPCD2 MCM8 IRF5 POC1A TTK CXCR6 TSPAN5 AHI1 RFX2 AKAP5 HJURP SYNGR3 KIF18B FXYD2 ADPRH PKN3 TCF19 SKA1 FAIM2 TNFRSF18 MAMLD1 VCAM1 DBH GPD2 PXMP2 FAM163B INPP1 CCR2 LANCL2 FANCG CHEK2 KNTC1 LIN9 PCED1B MCM10 ID3 E2F7 MSI2 PRDM5 NAT14 RRM2 TSHZ2 NUDT10 PHTF2 NR5A2 FUT8 INCENP BTLA DSCC1 STIL FNDC9 SPAG5 FLT1 GNG4 STAMBP SYNGR2 FKBP1A COL6A3 PARPBP IL26 MTFR2 LAIR2 GZMB AGMAT DIAPH3 UBE2C ABHD8 SUV39H2 NTHL1 PRRG4 KCNK5 RFC4 CPNE2 SEMA4A MND1 CDC45 PKIA FAM184A PMCH SLC25A10 TTYH3 GPR25 LAYN PHEX TMPRSS3 ECT2 CD70 POLE2 CENPE C18orf54 ACP5 FBXO43 SFXN2 ZNF79 ABCA2 KIF15 C21orf58 CD27 HLA-DMA GNA15 CENPQ TIMD4 SIRPG ABHD6 ZNRF1 ANKS1B RASGEF1A CDCA8 HDIP1 GGT1 CAMK1 RFC3 GALNT2 PDLIM7 BUB1 PTMS GGH ZNF93 TTN TNS3 SHC4 CD82 ZNF367 TMEM121 FABP5 TOX
Column: Table_1.xlsx-Table_S5-Table_S5_Gene_list_of_up-regulated_PD-1-positive_genes
Caption: were obtained for innate and adaptive immune scores. These gene sets are shown in **Supplementary Tables S1–S3**  Click here for additional data file

Paper: PMC9751405 (part 2 of 2)
